Source: Rummagene, which extracts columns of genes from supplementary tables. Genes are given as human symbols even where the study used another organism, and not in the table's order.

Genes (34): ANGPT1 ATF2 BAD BRCA1 CDK6 CREB3L1 CREB5 CSF1R FGF1 FGF2 GYS1 IL6 ITGA2 ITGB5 KDR LAMB1 LPAR3 LPAR5 MAPK3 MDM2 MET PDGFRB PIK3AP1 PIK3CA PIK3R2 PKN2 PPP2R5D PRKAA2 SOS2 TEK TNC TNXB TP53 VWF
Column: 41467_2025_59098_MOESM13_ESM.xlsx-Fig_3-Unnamed_23

Genes (38): ANGPT1 ARRB2 ATF2 CACNA1H CACNA2D1 CACNB3 CACNB4 CSF1R DAXX DUSP2 DUSP4 DUSP6 ELK4 FAS FGF1 FGF2 HSPA6 HSPB1 KDR MAP2K6 MAP3K2 MAP3K6 MAPK11 MAPK3 MAPK8 MET MYD88 PDGFRB PLA2G4C PTPRR RASA1 RASA2 RRAS SOS2 TAOK1 TEK TP53 TRADD
Column: 41467_2025_59098_MOESM13_ESM.xlsx-Fig_3-Unnamed_30

Genes (960): ABCB1 ABCC3 ABCG2 ACKR4 ACTA2 ACTG2 ACTL6A ACTN4 ACVR1 ADAM10 ADAM12 ADAM17 ADM AFAP1L2 AGER AGO2 AGR2 AHR AJAP1 AJUBA AKT1 AKT2 AKTIP ALAD ALDH1A1 ALK ALX4 AMHR2 ANG ANGPTL4 ANPEP ANXA1 ANXA2 ANXA5 APBB1 AQP3 AR ARHGEF12 ARHGEF2 ARMC8 ARRB1 ART1 ASCL1 ASCL2 ATM ATXN1 AURKA AXIN1 AXIN2 AXL BAG3 BATF2 BBC3 BCL2 BCL2L1 BCL6 BDNF BHLHE40 BIRC2 BIRC5 BMI1 BMP2 BMP4 BMP6 BMP7 BOP1 BRAF BRCA1 BRD4 BRD7 BRF2 BRMS1 BSG BTBD7 BTRC C5AR1 CA9 CAMK1D CAPNS1 CAPZA1 CARD10 CAV1 CAVIN1 CBLB CBR1 CBY1 CCL18 CCL2 CCL20 CCL21 CCL22 CCL3 CCL5 CCNA2 CCND1 CCND2 CCNDBP1 CCNG2 CCR2 CCR5 CCR7 CCR9 CD14 CD151 CD24 CD274 CD36 CD44 CD63 CD82 CDC42 CDH1 CDH11 CDH13 CDH2 CDH5 CDK14 CDK3 CDK5 CDKL2 CDKN1A CDKN1B CDKN2A CEACAM1 CEACAM5 CEACAM6 CEBPA CEBPB CEMIP CEP164 CERS6 CFTR CIP2A CIRBP CKS2 CLDN1 CLDN4 CLDN7 CLK2 CLU CMTM8 CNTN1 COL8A1 COL8A2 CPEB1 CREB1 CREBBP CRIM1 CRK CRKL CRMP1 CRYAB CSF2 CSK CSNK2B CSPG4 CTBP1 CTHRC1 CTNNB1 CTNNBIP1 CTNND1 CTSL CTSZ CUL3 CUL4A CUX1 CX3CL1 CXCL12 CXCL13 CXCL14 CXCL16 CXCL8 CXCL9 CXCR2 CXCR4 CYB5R1 CYP1B1 CYP3A5 CYP7B1 DAB2 DAB2IP DAPK1 DCLK1 DDR1 DDR2 DDX5 DICER1 DKK1 DKK3 DLX2 DLX4 DNAJB6 DNMT1 DNMT3B DVL2 DYRK2 E2F1 ECT2 EDN1 EDNRA EED EEF1D EFEMP1 EFNB2 EGF EGFL7 EGFR EGLN3 EGR1 EHD1 EHD2 EHMT2 EIF2AK3 EIF2S1 EIF3I EIF4E EIF4G1 EIF5A EIF5A2 ELAVL1 ELF5 ELK1 ELK3 ELL3 EML4 EMP3 ENG ENO1 EP300 EPAS1 EPB41L3 EPB41L5 EPCAM EPHA2 EPHA4 EPHA8 EPHB2 EPHB3 EPS8 ERBB2 ERBIN ERF ERG ERN1 ERRFI1 ESR1 ESR2 ESRP1 ESRP2 ESRRA ESRRB ETS1 ETS2 ETV1 ETV4 EXOC4 EXOC7 EZH2 EZR F11R F2R F2RL2 F3 FAM3C FAS FASN FBLN1 FBLN5 FBP1 FBXO11 FBXO45 FBXW7 FERMT1 FERMT2 FGF1 FGF19 FGF2 FGF9 FGFR1 FGFR2 FHL1 FHL2 FHOD1 FKBP5 FLNA FLOT2 FLT1 FMR1 FN1 FOSL1 FOXA1 FOXA2 FOXC1 FOXC2 FOXJ2 FOXK2 FOXM1 FOXN1 FOXN3 FOXO1 FOXO3 FOXO4 FOXP2 FOXQ1 FOXR2 FRAT1 FSCN1 FSCN2 FST FSTL1 FURIN FUT4 FZD2 FZD7 G3BP1 GAB2 GAPDH GATA1 GATA3 GATA6 GDF15 GEMIN2 GIPC2 GJB2 GLI1 GLI2 GLIPR2 GLO1 GLRX GLS GLS2 GMNN GNA13 GOLGA2 GOLM1 GOLPH3 GPC3 GPI GREM1 GRHL2 GRIN1 GRN GSK3A GSK3B GSN HAS2 HAVCR2 HBEGF HDAC1 HDAC2 HDAC3 HDAC4 HDAC5 HDAC6 HDAC8 HDAC9 HDGF HES1 HGF HIC1 HIF1A HINT2 HIP1 HIPK2 HK2 HMGA2 HMGB1 HMGB3 HMOX1 HNF4A HNRNPAB HOOK1 HOXA10 HOXA13 HOXA9 HOXB13 HOXB7 HOXB9 HOXD9 HPGD HPSE HRAS HRG HS3ST3B1 HS6ST2 HSF1 HSP90AA1 HSPA4 HSPA5 HSPB1 HSPB2 ID1 ID2 IDH1 IDH2 IFT88 IGF1 IGF1R IGFBP3 IGFBP7 IGSF8 IKBKG IL11 IL17RD IL18 IL1B IL23A IL6 IL6R ILK IMP3 ING4 INPP4B IRF6 IRF8 IRGM IRS1 IRS2 ISG15 ITCH ITGA2 ITGA3 ITGA5 ITGA6 ITGB1 ITGB3 ITGB4 ITGB6 JAG1 JAG2 JAK2 JAK3 JARID2 JUN JUNB KAT2B KAT8 KCNH1 KCNN4 KDM1A KDM3A KDM4B KDM5A KDM5B KDM6A KDM6B KDR KHDRBS1 KIF5B KIT KL KLF17 KLF4 KLF5 KLF6 KLF8 KLK6 KMT5A KRAS KRT17 KRT18 KRT19 KRT7 KRT8 L1CAM LAMA1 LAMA5 LAMC2 LASP1 LATS1 LCN2 LEF1 LEFTY1 LETMD1 LGALS1 LGALS3 LGALS9 LGR4 LGR5 LHX2 LIF LIMA1 LIMS1 LMNA LMNB1 LOX LOXL2 LOXL3 LRG1 LRIG1 LRP6 LRRFIP1 LTBP1 LYN LYPD3 MACC1 MAD2L2 MAGEC2 MAGED1 MAP2K1 MAP3K3 MAP3K4 MAP3K7 MAP4K4 MAPK1 MAPK14 MAPK3 MAPK7 MAPK8 MARVELD1 MARVELD3 MBD3 MCAM MCL1 MCRIP1 MDK MDM2 MDM4 MED28 MEF2D MET MGAT3 MGLL MICA MICAL2 MICALL2 MITF MLLT3 MMD MMP1 MMP11 MMP13 MMP14 MMP19 MMP2 MMP3 MMP7 MMP9 MRC2 MSI2 MSLN MSN MST1R MSX2 MTA1 MTA3 MTDH MTHFD2 MTOR MTUS1 MUC1 MUC16 MUC2 MUC4 MYB MYBL2 MYC MYCN MYD88 MYL2 MZF1 NAMPT NANOG NANOGP8 NANOS3 NCOA3 NCSTN NDRG1 NDRG2 NEDD4L NES NF1 NFIC NFIL3 NFKB1 NFKBIA NHERF1 NKX3-2 NKX6-1 NME1 NMI NODAL NOG NOTCH1 NOTCH2 NOTCH3 NOTCH4 NOX1 NPPA NR1H3 NR1I2 NR2C2 NR2F2 NR4A1 NR5A2 NREP NRP1 NRP2 NTN1 NTN4 NTRK2 NTRK3 NUAK1 NUBPL NUCB2 NUCLEOLIN NUMB OCLN OLA1 ONECUT2 OPRM1 OVOL2 P2RY2 PADI4 PAG1 PAK1 PAK4 PAK5 PAQR3 PARD3 PARD6A PARP1 PAWR PBX3 PBXIP1 PCBP1 PCDH9 PCGF2 PCMT1 PCSK1 PDCD1 PDCD4 PDCD6IP PDE4A PDGFB PDGFD PDGFRB PDPN PEAK1 PEBP1 PEBP4 PEG10 PFN2 PGF PGRMC1 PHLDA1 PHLDA2 PIK3CA PIK3R1 PIK3R3 PIM2 PIN1 PITPNM1 PITPNM3 PKD1 PKP3 PLA2G4A PLAC8 PLAGL2 PLAUR PLS3 PLXND1 POGLUT1 POPDC1 POSTN POU5F1 PPARG PPARGC1A PPM1D PPP1R8 PRDX1 PRKAA1 PRKAA2 PRKCA PRKCE PRKCI PRKCQ PRMT1 PROKR1 PROM1 PROX1 PRRX1 PRRX2 PRSS8 PRUNE1 PSME3 PSTPIP1 PTEN PTGS2 PTHLH PTK2 PTN PTP4A2 PTP4A3 PTPA PTPN11 PTPN14 PTPN6 PTPRZ1 PTX3 QKI RAB22A RAB43 RAC1 RACK1 RAF1 RASA1 RASAL2 RASSF1 RB1 RBFOX3 RBM8A RDX RELA REPIN1 RGCC RGS3 RHOA RHOB RHOC RHOG RNF111 RNF8 RNH1 ROCK1 ROCK2 ROR1 ROR2 RORC ROS1 RPL22L1 RPS6KB1 RUNX1 RUNX2 RUNX3 S100A2 S100A4 S100A6 S100A9 S100P SALL1 SALL4 SATB1 SATB2 SCEL SCIN SCRIB SCUBE2 SCUBE3 SDC1 SDC2 SEMA3E SEMA4A SEMA4C SEMA7A SENP1 SENP2 SERPINB4 SERPINE1 SERPINF1 SERPINI1 SETD7 SETDB1 SFRP2 SFTPC SHC1 SHH SIAH1 SIAH2 SIM2 SIN3A SIRT1 SIRT3 SIX1 SKI SKIL SKP1 SKP2 SLC2A1 SLC30A7 SLC39A6 SLIT3 SMAD2 SMAD3 SMAD4 SMAD7 SMAD9 SMC1A SMC3 SMURF2 SNAI1 SNAI2 SNW1 SOCS3 SOD2 SON SOX17 SOX2 SOX3 SOX4 SOX5 SOX9 SP1 SPARC SPDEF SPHK1 SPOCK1 SPOP SPP1 SPRR2A SPRY1 SPRY2 SQSTM1 SRC SREBF1 SRF SRI ST14 ST6GAL1 ST8SIA1 STAT1 STAT3 STAT5A STAT5B STC2 STIM1 STIM2 STK11 STK26 STK33 SUFU SUZ12 TAB1 TACC3 TBK1 TBL1XR1 TBX2 TBX20 TBX3 TCF21 TCF3 TCF4 TCF7 TEAD1 TEAD2 TERT TET1 TET3 TFCP2 TFDP3 TGFA TGFB1 TGFB1I1 TGFB2 TGFB3 TGFBR1 TGFBR2 TGFBR3 TGM2 THBD TIAM1 TIMELESS TIMP1 TIMP2 TIMP3 TIPE2 TJP1 TLE1 TLE4 TLN1 TLR4 TM4SF5 TMPRSS4 TNC TNF TNFRSF11A TNFSF10 TNFSF12 TNFSF15 TNS1 TNXB TP53 TP53BP1 TP53BP2 TP53INP1 TP63 TP73 TPBG TRAP1 TRIM11 TRIM16 TRIM28 TRIM33 TRIM37 TRIM62 TRPC5 TRPM8 TRPS1 TSC1 TSC2 TUFM TUFT1 TUG1 TWIST1 TWIST2 TXN TXN2 TXNIP TYMS TYRO3 UBE3C UBR5 UCHL3 UCP2 UHRF1 UHRF2 UIMC1 USP22 USP9X VANGL1 VASH2 VCAN VCP VDR VEGFA VGLL4 VHL VIM VSIG4 VSNL1 VTN VWCE WASF3 WNT1 WNT11 WNT3A WNT5A WNT5B WNT6 WT1 WWOX WWTR1 XBP1 XRN2 YAP1 YBX1 YPEL3 YWHAG YWHAZ YY1 ZBTB33 ZEB1 ZEB2 ZFP36 ZFYVE9 ZMYND8 ZNF143 ZNF217 ZNF746 ZYX
Column: 41467_2025_59098_MOESM13_ESM.xlsx-Fig_4-Unnamed_1; 41467_2025_59098_MOESM13_ESM.xlsx-Fig_4-Unnamed_13

Genes (959): ABCB1 ABCC3 ABCG2 ACKR4 ACTA2 ACTG2 ACTL6A ACTN4 ACVR1 ADAM10 ADAM12 ADAM17 ADM AFAP1L2 AGER AGO2 AGR2 AHR AJAP1 AJUBA AKT1 AKT2 AKTIP ALAD ALDH1A1 ALK ALX4 AMHR2 ANG ANGPTL4 ANPEP ANXA1 ANXA2 ANXA5 APBB1 AQP3 AR ARHGEF12 ARHGEF2 ARMC8 ARRB1 ART1 ASCL1 ASCL2 ATM ATXN1 AURKA AXIN1 AXIN2 AXL BAG3 BATF2 BBC3 BCL2 BCL2L1 BCL6 BDNF BHLHE40 BIRC2 BIRC5 BMI1 BMP2 BMP4 BMP6 BMP7 BOP1 BRAF BRCA1 BRD4 BRD7 BRF2 BRMS1 BSG BTBD7 BTRC C5AR1 CA9 CAMK1D CAPNS1 CAPZA1 CARD10 CAV1 CAVIN1 CBLB CBR1 CBY1 CCL18 CCL2 CCL20 CCL21 CCL22 CCL3 CCL5 CCNA2 CCND1 CCND2 CCNDBP1 CCNG2 CCR2 CCR5 CCR7 CCR9 CD14 CD151 CD24 CD274 CD36 CD44 CD63 CD82 CDC42 CDH1 CDH11 CDH13 CDH2 CDH5 CDK14 CDK3 CDK5 CDKL2 CDKN1A CDKN1B CDKN2A CEACAM1 CEACAM5 CEACAM6 CEBPA CEBPB CEMIP CEP164 CERS6 CFTR CIP2A CIRBP CKS2 CLDN1 CLDN4 CLDN7 CLK2 CLU CMTM8 CNTN1 COL8A1 COL8A2 CPEB1 CREB1 CREBBP CRIM1 CRK CRKL CRMP1 CRYAB CSF2 CSK CSNK2B CSPG4 CTBP1 CTHRC1 CTNNB1 CTNNBIP1 CTNND1 CTSL CTSZ CUL3 CUL4A CUX1 CX3CL1 CXCL12 CXCL13 CXCL14 CXCL16 CXCL8 CXCL9 CXCR2 CXCR4 CYB5R1 CYP1B1 CYP3A5 CYP7B1 DAB2 DAB2IP DAPK1 DCLK1 DDR1 DDR2 DDX5 DICER1 DKK1 DKK3 DLX2 DLX4 DNAJB6 DNMT1 DNMT3B DVL2 DYRK2 E2F1 ECT2 EDN1 EDNRA EED EEF1D EFEMP1 EFNB2 EGF EGFL7 EGFR EGLN3 EGR1 EHD1 EHD2 EHMT2 EIF2AK3 EIF2S1 EIF3I EIF4E EIF4G1 EIF5A EIF5A2 ELAVL1 ELF5 ELK1 ELK3 ELL3 EML4 EMP3 ENG ENO1 EP300 EPAS1 EPB41L3 EPB41L5 EPCAM EPHA2 EPHA4 EPHA8 EPHB2 EPHB3 EPS8 ERBB2 ERBIN ERF ERG ERN1 ERRFI1 ESR1 ESR2 ESRP1 ESRP2 ESRRA ESRRB ETS1 ETS2 ETV1 ETV4 EXOC4 EXOC7 EZH2 EZR F11R F2R F2RL2 F3 FAM3C FAS FASN FBLN1 FBLN5 FBP1 FBXO11 FBXO45 FBXW7 FERMT1 FERMT2 FGF1 FGF19 FGF2 FGF9 FGFR1 FGFR2 FHL1 FHL2 FHOD1 FKBP5 FLNA FLOT2 FLT1 FMR1 FN1 FOSL1 FOXA1 FOXA2 FOXC1 FOXC2 FOXJ2 FOXK2 FOXM1 FOXN1 FOXN3 FOXO1 FOXO3 FOXO4 FOXP2 FOXQ1 FOXR2 FRAT1 FSCN1 FSCN2 FST FSTL1 FURIN FUT4 FZD2 FZD7 G3BP1 GAB2 GAPDH GATA1 GATA3 GATA6 GDF15 GEMIN2 GIPC2 GJB2 GLI1 GLI2 GLIPR2 GLO1 GLRX GLS GLS2 GMNN GNA13 GOLGA2 GOLM1 GOLPH3 GPC3 GPI GREM1 GRHL2 GRIN1 GRN GSK3A GSK3B GSN HAS2 HAVCR2 HBEGF HDAC1 HDAC2 HDAC3 HDAC4 HDAC5 HDAC6 HDAC8 HDAC9 HDGF HES1 HGF HIC1 HIF1A HINT2 HIP1 HIPK2 HK2 HMGA2 HMGB1 HMGB3 HMOX1 HNF4A HNRNPAB HOOK1 HOXA10 HOXA13 HOXA9 HOXB13 HOXB7 HOXB9 HOXD9 HPGD HPSE HRAS HRG HS3ST3B1 HS6ST2 HSF1 HSP90AA1 HSPA4 HSPA5 HSPB1 HSPB2 ID1 ID2 IDH1 IDH2 IFT88 IGF1 IGF1R IGFBP3 IGFBP7 IGSF8 IKBKG IL11 IL17RD IL18 IL1B IL23A IL6 IL6R ILK IMP3 ING4 INPP4B IRF6 IRF8 IRGM IRS1 IRS2 ISG15 ITCH ITGA2 ITGA3 ITGA5 ITGA6 ITGB1 ITGB3 ITGB4 ITGB6 JAG1 JAG2 JAK2 JAK3 JARID2 JUN JUNB KAT2B KAT8 KCNH1 KCNN4 KDM1A KDM3A KDM4B KDM5A KDM5B KDM6A KDM6B KDR KHDRBS1 KIF5B KIT KL KLF17 KLF4 KLF5 KLF6 KLF8 KLK6 KMT5A KRAS KRT17 KRT18 KRT19 KRT7 KRT8 L1CAM LAMA1 LAMA5 LAMC2 LASP1 LATS1 LCN2 LEF1 LEFTY1 LETMD1 LGALS1 LGALS3 LGALS9 LGR4 LGR5 LHX2 LIF LIMA1 LIMS1 LMNA LMNB1 LOX LOXL2 LOXL3 LRG1 LRIG1 LRP6 LRRFIP1 LTBP1 LYN LYPD3 MACC1 MAD2L2 MAGEC2 MAGED1 MAP2K1 MAP3K3 MAP3K4 MAP3K7 MAP4K4 MAPK1 MAPK14 MAPK3 MAPK7 MAPK8 MARVELD1 MARVELD3 MBD3 MCAM MCL1 MCRIP1 MDK MDM2 MDM4 MED28 MEF2D MET MGAT3 MGLL MICA MICAL2 MICALL2 MITF MLLT3 MMD MMP1 MMP11 MMP13 MMP14 MMP19 MMP2 MMP3 MMP7 MMP9 MRC2 MSI2 MSLN MSN MST1R MSX2 MTA1 MTA3 MTDH MTHFD2 MTOR MTUS1 MUC1 MUC16 MUC2 MUC4 MYB MYBL2 MYC MYCN MYD88 MYL2 MZF1 NAMPT NANOG NANOGP8 NANOS3 NCOA3 NCSTN NDRG1 NDRG2 NEDD4L NES NF1 NFIC NFIL3 NFKB1 NFKBIA NHERF1 NKX3-2 NKX6-1 NME1 NMI NODAL NOG NOTCH1 NOTCH2 NOTCH3 NOTCH4 NOX1 NPPA NR1H3 NR1I2 NR2C2 NR2F2 NR4A1 NR5A2 NREP NRP1 NRP2 NTN1 NTN4 NTRK2 NTRK3 NUAK1 NUBPL NUCB2 NUCLEOLIN NUMB OCLN OLA1 ONECUT2 OPRM1 OVOL2 P2RY2 PADI4 PAG1 PAK1 PAK4 PAK5 PAQR3 PARD3 PARD6A PARP1 PAWR PBX3 PBXIP1 PCBP1 PCDH9 PCGF2 PCMT1 PCSK1 PDCD1 PDCD4 PDCD6IP PDE4A PDGFB PDGFD PDGFRB PDPN PEAK1 PEBP1 PEBP4 PEG10 PFN2 PGF PGRMC1 PHLDA1 PHLDA2 PIK3CA PIK3R1 PIK3R3 PIM2 PIN1 PITPNM1 PITPNM3 PKD1 PKP3 PLA2G4A PLAC8 PLAGL2 PLAUR PLS3 PLXND1 POGLUT1 POPDC1 POSTN POU5F1 PPARG PPARGC1A PPM1D PPP1R8 PRDX1 PRKAA1 PRKAA2 PRKCA PRKCE PRKCI PRKCQ PRMT1 PROKR1 PROM1 PROX1 PRRX1 PRRX2 PRSS8 PRUNE1 PSME3 PSTPIP1 PTEN PTGS2 PTHLH PTK2 PTN PTP4A2 PTP4A3 PTPA PTPN11 PTPN14 PTPN6 PTPRZ1 PTX3 QKI RAB22A RAB43 RAC1 RACK1 RAF1 RASA1 RASAL2 RASSF1 RB1 RBFOX3 RBM8A RDX RELA REPIN1 RGCC RGS3 RHOA RHOB RHOC RHOG RNF111 RNF8 RNH1 ROCK1 ROCK2 ROR1 ROR2 RORC ROS1 RPL22L1 RPS6KB1 RUNX1 RUNX2 RUNX3 S100A2 S100A4 S100A6 S100A9 S100P SALL1 SALL4 SATB1 SATB2 SCEL SCIN SCRIB SCUBE2 SCUBE3 SDC1 SDC2 SEMA3E SEMA4A SEMA4C SEMA7A SENP1 SENP2 SERPINB4 SERPINE1 SERPINF1 SERPINI1 SETD7 SETDB1 SFRP2 SFTPC SHC1 SHH SIAH1 SIAH2 SIM2 SIN3A SIRT1 SIRT3 SIX1 SKI SKIL SKP1 SKP2 SLC2A1 SLC30A7 SLC39A6 SLIT3 SMAD2 SMAD3 SMAD4 SMAD7 SMAD9 SMC1A SMC3 SMURF2 SNAI1 SNAI2 SNW1 SOCS3 SON SOX17 SOX2 SOX3 SOX4 SOX5 SOX9 SP1 SPARC SPDEF SPHK1 SPOCK1 SPOP SPP1 SPRR2A SPRY1 SPRY2 SQSTM1 SRC SREBF1 SRF SRI ST14 ST6GAL1 ST8SIA1 STAT1 STAT3 STAT5A STAT5B STC2 STIM1 STIM2 STK11 STK26 STK33 SUFU SUZ12 TAB1 TACC3 TBK1 TBL1XR1 TBX2 TBX20 TBX3 TCF21 TCF3 TCF4 TCF7 TEAD1 TEAD2 TERT TET1 TET3 TFCP2 TFDP3 TGFA TGFB1 TGFB1I1 TGFB2 TGFB3 TGFBR1 TGFBR2 TGFBR3 TGM2 THBD TIAM1 TIMELESS TIMP1 TIMP2 TIMP3 TIPE2 TJP1 TLE1 TLE4 TLN1 TLR4 TM4SF5 TMPRSS4 TNC TNF TNFRSF11A TNFSF10 TNFSF12 TNFSF15 TNS1 TNXB TP53 TP53BP1 TP53BP2 TP53INP1 TP63 TP73 TPBG TRAP1 TRIM11 TRIM16 TRIM28 TRIM33 TRIM37 TRIM62 TRPC5 TRPM8 TRPS1 TSC1 TSC2 TUFM TUFT1 TUG1 TWIST1 TWIST2 TXN TXN2 TXNIP TYMS TYRO3 UBE3C UBR5 UCHL3 UCP2 UHRF1 UHRF2 UIMC1 USP22 USP9X VANGL1 VASH2 VCAN VCP VDR VEGFA VGLL4 VHL VIM VSIG4 VSNL1 VTN VWCE WASF3 WNT1 WNT11 WNT3A WNT5A WNT5B WNT6 WT1 WWOX WWTR1 XBP1 XRN2 YAP1 YBX1 YPEL3 YWHAG YWHAZ YY1 ZBTB33 ZEB1 ZEB2 ZFP36 ZFYVE9 ZMYND8 ZNF143 ZNF217 ZNF746 ZYX
Column: 41467_2025_59098_MOESM13_ESM.xlsx-Fig_4-Unnamed_10

Paper: PMC12032115
